Paper: PMC4905241
Gene lists read by software from the paper's tables and supplementary files (Rummagene). Names were converted to human gene symbols, whatever the organism studied; row order is not kept.

Column: kmco-02-01-970480.nxml--Gene
Caption: associated with several epigenetic regulators, coinciding with particular histone modifications and gene expression outcomes (**Table 2**)  E2F1 interaction partnersACTRANCCAARID1BBRD2CHD8DPHCF-1JAB1MDM2MDMXNPDC1PARPpRBTopBP1TRIM28TRRAPTSN
Genes (40): MCM6, RAD52, VEGFB, BAK1, FH, CDK2, E2F3, LIG1, FEN1, PDK1, CDK1, CCNB1, COX7C, BAD, APAF1, TYMS, CDC6, TRAF2, MMP16, E2F1, TOP2A, VARS1, TP53, MSH2, CASP7, RAD54L, SLC25A10, CCNE1, POLA1, CCNA2, ABCG2, PCNA, SLC3A2, MLH1, BRCA1, E2F2, DRAM1, MCM3, TP73, CASP3

Column: kmco-02-01-970480.nxml--Interactor
Genes (13): HCFC1, TRRAP, ATAD2, ARID1B, TSN, MDM2, NPDC1, NCOA3, MDM4, BRD2, COPS5, CHD8, TRIM28
